Paper: PMC8821069
Source: Rummagene, which extracts columns of genes from supplementary tables. Genes are given as human symbols even where the study used another organism, and not in the table's order.

Column: 10875_2021_Article_1156.nxml--Patient_ID
Caption: diagnosed with AT, and immunodeficiency syndromes, including ARTEMIS-, XLF-, DNA-PKcs-deficiencies, as well as ICF1, ICF**2**  Summary of patients included in this studyARTEMISDNA-PKcsCERNUNNOS/XLFATMDNMT3BZBTB24HELLS
Genes (8): AGTR2 ART3 HELLS ZBTB24 DNMT3B ART4 ART5 ART1

Column: 10875_2021_Article_1156.nxml--Gene
Genes (7): PRKDC DNMT3B ZBTB24 DCLRE1C NHEJ1 HELLS ATM

Column: 10875_2021_Article_1156.nxml--Protein
Genes (5): ATM HELLS ZBTB24 DNMT3B PRKDC
